Gene lists read by software from the paper's tables and supplementary files (Rummagene). Names were converted to human gene symbols, whatever the organism studied; row order is not kept.

Genes (171): CYP2D6, EP300, EPHA7, KLHL14, NOTCH2, HNF1B, CDKN1A, FOXO1, TGM7, RPS15, ABCB1, XRCC1, MTOR, SAMHD1, CREBBP, KDM6A, LYN, CXCR5, SETD1B, BCOR, HLA-B, MALT1, PPP1R9B, BCL6, NFKBIE, UMPS, ARID1A, MYOM2, PLCG2, JAK2, ACTB, TRAF3, PIM1, FOXC1, NOTCH3, BCL10, BCL11A, IGLL5, CD36, APC, POT1, STAT6, DDX3X, CD70, MYC, TP53, CCND2, PIK3CA, NSD2, PAX5, IKBKB, KRAS, FAS, MAP2K1, CHD8, RIPK1, S1PR2, RET, BTK, ROBO2, TNFRSF14, VPREB1, SLITRK3, CCND1, PIM2, VPS13B, NCOR2, GSTP1, BTG1, CHST2, FGFR3, TRAF2, TRIP12, IRF4, TRRAP, EGR2, GNA13, FAT1, HASPIN, BCLAF1, PCLO, SOCS1, TOX, STAT3, H2BC12, DTX1, IRF8, H1-2, ARID5B, CXCR4, NOTCH1, ITPKB, PRDM1, KRT20, KLHL21, CCND3, SIN3A, KMT2D, WEE1, PTPN6, OSBPL10, PTEN, ID3, ZFP36L1, BCL2, PIK3CD, DUSP2, ZNF608, MTHFR, H1-4, EBF1, KLHL6, H2AC21, CIC, SPEN, MEF2B, NOL9, GRHPR, KMT2C, BTG2, CD79B, UBE2A, MYD88, CD79A, NT5C2, MPEG1, LRRN3, RAG1, TNFAIP3, TSC2, B2M, KMT2A, NOS2, SETD2, TET2, CD58, EZH2, LRP1B, FBXW7, CDC50A, CARD11, BRAF, TBL1XR1, MED12, EIF2A, CHD2, TNFRSF10B, SGK1, TNFRSF10A, TYK2, NRXN3, JAK3, TMSB4X, XPO1, BIRC3, KIR2DL1, CIITA, SF3B1, MGA, MAPK7, IKZF1, ETS1, NRAS, ZMYM3, IL16, KLF2, P2RY8, TCF3, POSTN, ETV6, ATM
Column: mmc3.xlsx-Supplementary_Dataset_S2-Unnamed_6

Paper: PMC12711681
